Paper: PMC11706221
Source: Rummagene, which extracts columns of genes from supplementary tables. Genes are given as human symbols even where the study used another organism, and not in the table's order.

Column: AJI-93-e70039.nxml-TABLE_2-Gene
Genes (12): ACKR2 ACTB CASP3 CDH2 CDKN1A CDKN2A EGFR FGFR1 GAPDH H2AX TNFRSF10D XRCC1

Column: AJI-93-e70039-s001.pdf-0-ACKR2; AJI-93-e70039-s001.pdf-0-ACKR2_1; AJI-93-e70039-s001.pdf-1-ACKR2; AJI-93-e70039-s001.pdf-1-ACKR2_1
Genes (8): CASP3 CDKN1A CDKN2A EGFR FGFR1 H2AX TNFRSF10D XRCC1
